Paper: PMC3483265
Gene lists read by software from the paper's tables and supplementary files (Rummagene). Names were converted to human gene symbols, whatever the organism studied; row order is not kept.

Column: pone.0047463.pdf-1-Gene
Genes (9): IL10 ADCY9 CD40LG TRIM5 RTN3 HBB G6PD IL1A IL13

Column: pone.0047463.s001.docx-0-Gene
Caption: List of all candidate single nucleotide polymorphisms.(DOCX)  Click here for additional data file
Genes (39): ABO LTA CD40LG IL1B ADORA2B TLR6 GBP7 HBB CR1 DERL3 ADGRE1 ACKR1 IL17RE IL20RA TLR4 CD36 IL4 GNAS C6 SPTB IL17RD IL1A RTN3 TNF CFTR NOS2 ICAM1 TLR9 SLC44A4 IL4R G6PD IL22 IRF1 TLR1 TRIM5 IL13 ADCY9 NOD1 IL10
